Gene lists read by software from the paper's tables and supplementary files (Rummagene). Names were converted to human gene symbols, whatever the organism studied; row order is not kept.

Genes (5): ACTB, DUSP4, GAPDH, MAP2K7, MAPK3
Column: MI2025-8586711.nxml-Table_1-mRNA

Genes (19): AKT2, CASP3, DUSP1, DUSP2, DUSP3, DUSP4, FGFR1, KDR, MAP2K7, MAP3K1, MAP3K8, MAP4K4, MAPK12, MAPK7, MAPK8, MAPK9, TGFB2, TRAF2, TRAF6
Column: MI2025-8586711.nxml-Table_3-mRNA

Paper: PMC12237553
